Source: Rummagene, which extracts columns of genes from supplementary tables. Genes are given as human symbols even where the study used another organism, and not in the table's order.

Genes (158): MAFF, YY1, REST, HNF4G, CTCFL, USF1, BRCA1, ETS1, ZBTB7A, ATF3, SUPT20H, CEBPD, ZEB1, SRF, CTCF, HDAC1, GTF2F1, SIX5, ESR1, MBD4, MYC, JUNB, ZNF143, FOXA1, IRF4, SREBF1, IRF3, NRF1, ZBTB33, FOSL1, RXRA, FOS, MEF2C, SETDB1, BRF1, USF2, ZNF263, RCOR1, MXI1, ELK1, FOXM1, CHD2, E2F1, NELFE, ZKSCAN1, EP300, ATF2, CTBP2, TFAP2A, HSF1, E2F4, WRNIP1, SUZ12, NFATC1, MYBL2, IKZF1, TCF7L2, NANOG, MAZ, GABPA, PRDM1, EBF1, ZZZ3, TEAD4, BATF, FOXA2, PBX3, MAX, TAF7, STAT5A, ZNF217, TAF1, GATA3, KDM5A, RUNX3, SMARCB1, BDP1, HNF4A, GTF2B, FOSL2, EZH2, TFAP2C, SMC3, ZNF274, PPARGC1A, ELK4, STAT3, HDAC6, E2F6, SMARCC1, STAT1, POU2F2, FOXP2, SMARCA4, SMARCC2, BRF2, RBBP5, BCL11A, NFIC, EGR1, UBTF, POLR3G, POLR3A, NR2C2, JUND, POU5F1, IRF1, GATA1, STAT2, RELA, CREB1, POLR2A, TCF3, CEBPB, PAX5, NFYA, NR3C1, CCNT2, ARID3A, NFE2, BCL3, TCF12, GTF3C2, SPI1, SAP30, SIRT6, BHLHE40, BCLAF1, KDM5B, HDAC8, CHD1, TBP, HMGN3, SP4, ELF1, THAP1, SP2, PHF8, NR2F2, SIN3A, ESRRA, BACH1, SP1, NFYB, RAD21, TBL1XR1, GATA2, TRIM28, CBX3, MEF2A, ATF1, TAL1, RFX5, MTA3, HDAC2, PML, MAFK, JUN
Column: 12915_2021_1160_MOESM2_ESM.xls-Table_S3-Table_S3_The_colocalization_of_C3D_peaks_with_transcription_factor_binding_sites_as_defined_via_ENCODE; 12915_2021_1160_MOESM4_ESM.xls-Table_S5-Table_S5_The_colocalization_of_short_cfDNA_peaks_with_transcription_factor_binding_sites_as_defined_via_ENCODE
Caption: explained solely by “open chromatin.” Recently, Snyder et al. [15] and Burnham et al. [**2**]  Additional file 2: Table S3. – The colocalization of C3D peaks with transcription factor binding sites as defined via ENCODE

Genes (208): VEZF1, FOXA1, MAF, CTCF, SPI1, HEXIM1, INTS11, JARID2, TCF3, RELA, RBFOX2, CNOT3, NELFA, MAX, ARID5B, STAG1, CXXC1, RBM25, GATA2, NR2F1, TAF3, IKZF1, EHMT2, RBBP5, RORC, REST, ARID2, FGFR1, AGO2, SREBF2, TAF1, LARP7, PHF8, MAZ, RAD21, SUMO2, KMT2B, FOXO1, MED1, HDAC2, TCF4, MYOCD, PBX1, BRD4, FOXN3, BRD7, KMT2D, MEN1, PCBP1, ZBTB7A, FOXA2, KMT2A, SP1, XRCC5, CHD8, PIAS4, RBBP4, CUL4A, SKP2, CHD1, HNRNPK, RBBP7, PCGF1, ESR1, KLF5, KDM5B, SMARCC1, TFAP4, IRF4, ERCC8, TRIM24, RB1, RBPJ, FOXP1, CHD2, ARNT, PAX5, RUNX1, JUN, RARA, ETS1, TRIM25, BRD9, BANP, THAP11, JUND, SIN3A, USP7, AR, SMARCA4, MED26, SIRT1, ERG, KDM2A, DDX5, DPF2, EGR1, GABPA, CTCFL, KLF1, BRPF3, KDM4C, FLI1, TBP, MBD3, ZNF644, NME2, RELB, MXI1, BCOR, ATF3, NONO, KDM4A, MYCN, SUPT5H, ZNF219, RUNX2, CDK8, E2F1, NR3C1, SMC3, BMAL1, RAG2, CDK9, CDK7, GTF3C1, NR5A1, RBP1, GATA1, STAT1, TFAP2C, DNMT3A, TCF12, RCOR1, PGR, INTS12, KDM1A, TRIM28, MYC, YY1, LEO1, TAL1, CDKN1B, ARID1A, NCAPH2, ATRX, TBX21, LMNA, NFE2, BRD2, TP63, PTEN, ZNF366, PRDM10, SMC1A, HSF1, EP300, E2F3, ZNF281, MYB, TET2, CREBBP, NOTCH1, TP53, CBFA2T3, HCFC1, CBX3, INTS3, NELFCD, WDR5, RBL2, SMAD3, OLIG2, SKI, NFKB2, IKZF3, NELFE, SFPQ, TP53BP1, HOXA6, NIPBL, IRF1, HNRNPLL, ZNF143, DTL, CREB1, EZH2, MLLT3, SS18, CEBPB, KLF11, HDAC1, E2F6, INTS13, ELF1, HMGB1, SNAI2, HOXA4, KLF4, HEY1, TFAP2A, RYBP, RUNX3, ZFX, ZNF263, CRTC2, KDM2B, HIF1A
Column: 12915_2021_1160_MOESM3_ESM.xls-Table_S4-Table_S4_The_colocalization_of_C3D_peaks_with_transcription_factor_binding_sites_as_defined_using_ChIP-Atlas
Caption: and ATAC-seq peaks colocalize with the promoter and regulatory regions of actively transcribed genes [**3**]  Additional file 3: Table S4. – The colocalization of short cfDNA peaks with transcription factor binding sites as defined via ENCODE

Paper: PMC8518174
